Source: Rummagene, which extracts columns of genes from supplementary tables. Genes are given as human symbols even where the study used another organism, and not in the table's order.

Genes (85): RPL10, RPL10A, RPL10L, RPL11, RPL12, RPL13, RPL13A, RPL14, RPL15, RPL17, RPL18, RPL18A, RPL19, RPL21, RPL22, RPL22L1, RPL23, RPL23A, RPL24, RPL26, RPL26L1, RPL27, RPL27A, RPL28, RPL29, RPL3, RPL30, RPL31, RPL32, RPL34, RPL35, RPL35A, RPL36, RPL36A, RPL36AL, RPL37, RPL37A, RPL38, RPL39, RPL3L, RPL4, RPL5, RPL6, RPL7, RPL7A, RPL7L1, RPL8, RPL9, RPLP0, RPLP1, RPLP2, RPS10, RPS11, RPS12, RPS13, RPS14, RPS15, RPS15A, RPS16, RPS17, RPS18, RPS19, RPS2, RPS20, RPS21, RPS23, RPS24, RPS25, RPS26, RPS27, RPS27A, RPS27L, RPS28, RPS29, RPS3, RPS3A, RPS4X, RPS4Y1, RPS4Y2, RPS5, RPS6, RPS7, RPS8, RPS9, RPSA
Column: Table4.XLSX-Sheet1-Gene

Paper: PMC11288964
